Paper: PMC10938004
Gene lists read by software from the paper's tables and supplementary files (Rummagene). Names were converted to human gene symbols, whatever the organism studied; row order is not kept.

Column: 41467_2024_46385_MOESM1_ESM.pdf-28-MARCH5
Genes (10): MFF MFN1 MFN2 MIEF1 MIEF2 MUL1 NME1 NME2 NME4 TOMM20
